Paper: PMC3947447
Gene lists read by software from the paper's tables and supplementary files (Rummagene). Names were converted to human gene symbols, whatever the organism studied; row order is not kept.

Column: v1.xml-Table_2-Family
Genes (28): HSPA9 HSPA4 DNAJC3 HSP90B1 DNAJC5 DNAJC11 DNAJA1 DNAJB6 DNAJC16 DNAJC1 DNAJA2 DNAJC21 HSPD1 DNAJB9 DNAJA3 DNAJB4 HSPA4L DNAJC10 HSPA14 DNAJC7 HSPE1 HSPA1A HSPA1B HSP90AA1 DNAJB1 DNAJC2 HSPA5 HSPA8
